Paper: PMC10727235
Gene lists read by software from the paper's tables and supplementary files (Rummagene). Names were converted to human gene symbols, whatever the organism studied; row order is not kept.

Column: JAH3-12-e029954.nxml--Ensembl_ID
Caption: the 43198 genes expressed in the peripheral blood of the study participants, we filtered **2**  List of Differentially Expressed Genes in Cases Versus ControlsIFI27RAP1GAPHBG2HBDARG1CD177GYPBORM1AHSPMCEMP1FAM20AIFIT1BCA1TSPO2SLC6A9ALAS2KLF1MMP8OLFM4‐FCGR1CPHPVSIG4S100A12SPTA1HLA‐DRB6ANKRD9ITLN1KLHDC8AKRT1ZDHHC19DAAM2KLC3CEACAM8IGKV1‐27NKX3.1
Genes (32): S100A12, OLFM4, MCEMP1, SPTA1, SLC6A9, AHSP, KLF1, CA1, IFI27, HP, DAAM2, TSPO2, RAP1GAP, FAM20A, KLC3, NKX3-1, HBD, GYPB, MMP8, ITLN1, ZDHHC19, HBG2, VSIG4, ORM1, KLHDC8A, CD177, KRT1, ALAS2, ANKRD9, ARG1, CEACAM8, IFIT1B
